Paper: PMC13538499
Gene lists read by software from the paper's tables and supplementary files (Rummagene). Names were converted to human gene symbols, whatever the organism studied; row order is not kept.

Column: v1.xml-Table_1-Gene
Genes (39): P2RX5 ACSS2 ABCG1 ABCC8 TEX19 SMIM3 PDP1 EPB41L3 S100P STARD4 FDPS MED12L GPCPD1 CILP2 TSPAN1 INSIG1 SLC19A3 OLAH EXTL1 BAG2 PRUNE2 HSPG2 MSMO1 FSD1 ANGPTL4 GAGE1 PDK4 HMGCS2 SLC16A1 DNER SDR16C5 SLC25A34 TMEM52B ST6GALNAC2 ATP1A3 FABP6 TMEM176A ITIH6 MVD

Column: v1.xml-Table_2-Gene
Genes (38): IRAG1 ST6GALNAC2 GPCPD1 PRUNE2 CILP2 DIO2 KITLG OLAH MED12L BRCA2 VLDLR SLC25A34 CD63 ANGPTL4 HELLS LRP2 ABCG1 SH3BGR STARD8 ACBD7 PDP1 SKIDA1 B4GALNT3 ORAI3 ABHD3 GRB14 FANCB BEND6 EPB41L3 HMGCS2 FSD1 RNF145 HASPIN MSMO1 SDR16C5 FDPS INSIG1 S100P
